Gene lists read by software from the paper's tables and supplementary files (Rummagene). Names were converted to human gene symbols, whatever the organism studied; row order is not kept.

Genes (28): S100A10, RCN1, ANXA5, SYT11, FABP4, FASN, SGK1, TCIM, IVNS1ABP, IGF2, ABTB3, PLSCR2, RCAN1, UXT, TAGLN2, RAI14, S100G, PABPC1, PRICKLE1, MDH1, PSPH, COL5A2, TM4SF1, TNS1, TRPM6, TFPI2, SYNE2, NDFIP2
Column: 40104_2021_Article_598.nxml--Genes
Caption: as internal control genes for the quantitative analysis of miRNA and mRNA levels, respectively [**1**]  Primers for mRNA quantitative real-time PCRUXTPPARγFASNFABP4CEBPαCEBPβAktRAI14mTOR4E-BP1P70S6KS100GPABPC1TFPI2PRICKLE1SYNE2IGF2IVNS1ABPSGK1PLSCR2TNS1MDH1S100A10TM4SF1PSPHBTBD11SYT11TCIMTAGLN2RCN1NDFIP2ANXA5TRPM6RCAN1COL5A2

Paper: PMC8287749
